Paper: PMC5975684
Gene lists read by software from the paper's tables and supplementary files (Rummagene). Names were converted to human gene symbols, whatever the organism studied; row order is not kept.

Column: 12864_2018_4808_MOESM4_ESM.xlsx-Table_S9-Unnamed_1
Caption: The **4**  Table S7. A list of common differentially expressed genes and differentially expressed proteins in the mammary gland of cows fed corn stover (CS) vs. alfalfa hay (AH). (XLSX 17 kb)
Genes (38): ASPN, ATP2B4, BGN, CACYBP, CALB1, COL1A1, COL1A2, COL4A2, DBT, DHFR, DMGDH, DNAJB1, DNAJB11, DNAJC12, ECHDC1, EPB41L3, HMGCS1, IDH2, IDI1, ITGB2, KRT15, LGALS3, LTF, MAPK3, NUCB2, ORAI1, PDXK, RAN, SARNP, SCP2, SERPINA1, SERPINF1, SFXN3, SH3BGRL3, STAG1, SUMO1, TFRC, VPS18

Column: 12864_2018_4808_MOESM1_ESM.xlsx-Table_S1-Table_S1_Primers_used_in_real-time_RT-PCR
Caption: of reverse transcription product, 40 nM of each forward and reverse primer [Additional file **1**]  Table S1. Primers used in real-time RT-PCR. (XLSX 11 kb)
Genes (26): AARS2, ATP6V0A1, CACYBP, COL4A2, DBT, DHFR, DMGDH, DNAJA1, DNAJB1, DNAJB11, DNAJC12, ECHDC1, EIF4A2, GAPDH, HMGCS1, HSPH1, IDH2, LAPTM5, LGALS3, LTF, PFKP, RAN, SCP2, SLC38A2, SLC7A8, VPS18

Column: 12864_2018_4808_MOESM5_ESM.xlsx-Table_S1-Table_S1_Primers_used_in_real-time_PCR; 12864_2018_4808_MOESM6_ESM.xlsx-Table_S1-Table_S1_Primers_used_in_real-time_PCR
Caption: oxidation, and mammary gland growth and development were selected for qRT-PCR analysis (Additional file **5**)  Table S8. The full name and abbreviation of proteins listed in Figs. 6 and 7. (XLSX 14 kb)
Genes (25): AARS2, ATP6V0A1, CACYBP, COL4A2, DBT, DHFR, DMGDH, DNAJA1, DNAJB1, DNAJB11, DNAJC12, ECHDC1, EIF4A2, HMGCS1, HSPH1, IDH2, LAPTM5, LGALS3, LTF, PFKP, RAN, SCP2, SLC38A2, SLC7A8, VPS18

Column: 12864_2018_4808_MOESM5_ESM.xlsx-Table_S8-Table_S8_The_full_name_and_abbreviation_of_proteins_listed_in_Figure_6_and_Figure_7
Genes (25): AARS2, ATP6V0A1, CACYBP, COL4A2, DBT, DHFR, DMGDH, DNAJA1, DNAJB1, DNAJB11, DNAJC12, ECHDC1, EIF4A2, HMGCS1, HSPH1, IDH2, LAPTM5, LGALS3, LTF, PFKP, PYGB, RAN, SCP2, SLC38A2, VPS18

Column: 12864_2018_Article_4808.nxml--Gene_Symbol_of_Decreased_Genes
Caption: Table **1**  The KEGG pathway enrichment by up−/down-regulated genes in the mammary gland of cows fed corn stover (CS) vs. alfalfa hay (AH)SLC38A2; SLC7A8; BT.23508; COL12A1; COL6A2; COL17A1; COL6A3KEAP1RARSRPS23TCOF1;RRP7A;NOL6SFRS4BT.35140; LAPTM5; ARSB; CD68; CTSHRICTORFST;ID1;TFDP1IGFBP3;BT.33239SFRP2
Genes (6): KEAP1, RARS1, RICTOR, RPS23, SFRP2, SRSF4

Column: 12864_2018_4808_MOESM6_ESM.xlsx-Table_S9-Table_S9_The_full_name_and_abbreviation_of_proteins_in_Figure_8
Caption: summarized based on the proteomic and transcriptomic data collected (Fig. 8 and Additional file **6**)  Table S9. The full name and abbreviation of proteins in Fig. 8. (XLSX 16 kb)
Genes (45): ACADM, ACAT1, ACSS1, ATP6V0A1, CACYBP, COL4A2, DBT, DNAJA1, DNAJB1, DNAJC12, DNAJC3, ECHDC1, GAPDH, HMGCS1, HSPH1, IDH1, IDH2, IKBKB, KLHL9, LGALS3, MAPK3, NDUFC1, PFKP, POLR1A, POLR1B, POMP, PSMA2, PSMA3, PSMC2, PSMC6, PSMD14, PYGB, RPS12, RPS16, RPS19, RPS2, RPS20, RPS27, SEC63, SLC27A6, SLC38A2, SLC7A8, UBE2B, UBE2H, VPS18
